Source: Rummagene, which extracts columns of genes from supplementary tables. Genes are given as human symbols even where the study used another organism, and not in the table's order.

Genes (9): ABAT, ACACA, ACACB, ACADS, ACOX1, ACOX3, ACSS1, ACSS2, ACSS3
Column: pr4c00284_si_001.pdf-6-Unnamed_0

Paper: PMC12322998
